Paper: PMC2275271
Source: Rummagene, which extracts columns of genes from supplementary tables. Genes are given as human symbols even where the study used another organism, and not in the table's order.

Column: 1471-2164-9-54-S1.xls-Migration_Rate_Signature-Unnamed_1
Caption: The dataset of **1**  Additional file 1Expression signatures of stationary and migratory glioma cells. Provided are details for stationary, migratory and migration rate signature derived from 10 human glioma lines  Click here for file
Genes (14): PPP3CB, CCN2, KLF2, MMP12, PRMT2, RGS4, IL6ST, PPP1R15A, TPM4, FZD2, RRAS2, TNPO1, LIF, CCN1
